Paper: PMC10123968
Source: Rummagene, which extracts columns of genes from supplementary tables. Genes are given as human symbols even where the study used another organism, and not in the table's order.

Column: 12885_2023_10830_MOESM1_ESM.xlsx-2Marker_genes_for_groups-Marker_genes_for_29_clusters_in_merged_data
Caption: Supplementary Material 1
Genes (296): ACAP1 ACTG1 AHSP AIF1 ALOX5AP ANKRD28 ANXA1 ANXA2 APLP2 APOC1 ARPP21 ATP5IF1 AVP AZGP1 AZU1 B2M BANK1 BCL11A BIRC3 BLNK BLVRB C12orf75 C1QTNF4 CA1 CA2 CCDC191 CCDC50 CCL3 CCL4 CCL4L2 CCL5 CCN2 CCR7 CD14 CD160 CD2 CD24 CD247 CD27 CD34 CD37 CD3D CD3E CD3G CD52 CD68 CD69 CD7 CD72 CD74 CD79A CD79B CD8A CD9 CD99 CDK6 CENPF CFD CLDN4 CLEC10A CLEC11A CLIC3 CMC1 CNRIP1 COTL1 CST3 CST7 CTSG CTSS CTSW CXCR4 DCD DNTT DUSP2 DUT EEF1B2 EGFL7 EIF3F ELANE ENO1 EPCAM EVL FAM178B FCER1A FCER1G FCGR3A FCN1 FCRLA FGFBP2 FKBP11 FOS FTH1 FTL FYB1 GAPDH GATA2 GIMAP4 GIMAP7 GNLY GRN GSTP1 GZMA GZMB GZMH GZMK H1-2 H2AZ1 H4C3 HBA1 HBA2 HBB HBD HBM HCST HDC HERPUD1 HINT1 HLA-A HLA-DMA HLA-DPA1 HLA-DPB1 HLA-DQA1 HLA-DQA2 HLA-DQB1 HLA-DRA HLA-DRB1 HLA-DRB5 HMGA1 HMGB1 HMGB2 HMGN2 HNRNPA1 HOPX HSP90AB1 HSP90B1 ID2 IFI27 IFITM1 IFITM3 IGL IGLL1 IGLL5 IL2RB IL32 IL7R IRF7 IRF8 ITGB1 ITM2A ITM2C JCHAIN JUNB KLF1 KLRB1 KLRD1 KLRF1 KLRG1 KRT18 KRT19 KRT7 KRT8 LAT2 LCK LDHB LEF1 LGALS1 LILRA4 LIMS1 LMO4 LST1 LTB LYAR LYZ MACROH2A1 MGP MGST1 MKI67 MME MNDA MPO MS4A1 MS4A2 MS4A7 MUCL1 MYC MZB1 NCOR2 NEIL1 NFKBIA NIBAN3 NKG7 NOSIP NPM1 NUSAP1 PCDH9 PCLAF PIK3IP1 PIP PLAC8 PLD4 PPIB PPP2R5C PRDX2 PRF1 PRMT2 PRSS57 PRTN3 PSAP PTGDS PTTG1 RCSD1 RETN RGS1 RNASE2 RNASE6 RORA RPL21 RPL30 RPL31 RPL32 RPL34 RPLP0 RPLP1 RPS12 RPS23 RPS24 RPS25 RPS27 RPS29 RPS4X RPS4Y1 S100A10 S100A11 S100A12 S100A16 S100A4 S100A6 S100A8 S100A9 SARAF SAT1 SCGB1D2 SCGB2A2 SEC11C SEC61B SERPINA1 SERPINB1 SERPINF1 SLC25A37 SLC35E3 SLFN5 SLPI SOCS2 SOX4 SPIB SPINK2 SPON2 SRGN SSR4 STMN1 SYNE2 TACSTD2 TASL TCF4 TCL1A TERF2 TIMP1 TM4SF1 TMEM14C TOP2A TPSAB1 TPSB2 TRAT1 TSC22D1 TSPO TUBA1B TUBB TUBB4B TXN TYMP TYMS TYROBP UBE2C UGCG UHRF1 VAMP8 VCAN VIM VPREB1 VPREB3 WFDC2 XBP1 XCL1 XCL2 YBX3 ZFP36L2

Column: 12885_2023_10830_MOESM1_ESM.xlsx-2Marker_genes_for_groups-Marker_genes_for_17_clusters_from_healthy_donors
Caption: Supplementary Material 1
Genes (216): AHSP AIF1 ALOX5AP ANKRD28 ANXA1 ANXA2 APOC1 ATP5IF1 AZU1 B2M BANK1 BLVRB C12orf75 CA1 CCDC50 CCL3 CCL4 CCL5 CCR7 CD160 CD2 CD24 CD37 CD3D CD3E CD63 CD68 CD7 CD74 CD79A CD79B CD8A CD8B CD9 CFD CLEC10A CLIC3 CMC1 COTL1 CST3 CST7 CTSS CTSW DCD DERL3 DNTT DUSP2 DUT ELANE FAM178B FCER1A FCER1G FCGR3A FCN1 FGFBP2 FKBP11 FOS FTH1 FTL FYB1 GAPDH GNLY GRN GSTP1 GZMA GZMB GZMH GZMK H1-2 H2AZ1 H3-3B H4C3 HBA1 HBA2 HBB HBD HBM HCST HERPUD1 HLA-A HLA-C HLA-DMA HLA-DPA1 HLA-DPB1 HLA-DQA1 HLA-DQA2 HLA-DQB1 HLA-DRA HLA-DRB1 HLA-DRB5 HMGA1 HMGB1 HMGB2 HMGN2 HNRNPA1 HOPX HSP90AA1 HSP90B1 HSPA1A ID2 IFI27 IFITM1 IFITM2 IFITM3 IGFBP7 IGLL1 IGLL5 IL2RB IL32 IL7R IRF7 IRF8 ITGB1 ITM2C JCHAIN JUN JUNB KLF6 KLRB1 KLRD1 KLRF1 KRT18 KRT19 LDHB LEPROTL1 LGALS1 LILRA4 LST1 LTB LYZ MACROH2A1 MNDA MPO MS4A1 MS4A7 MZB1 NCOR2 NFKBIA NIBAN3 NKG7 NOSIP NPC2 NSMCE1 PCDH9 PCLAF PIK3IP1 PLAC8 PLD4 PPP1R14B PRDX2 PRF1 PRTN3 PSAP PTGDS RCSD1 RETN RGS1 RGS10 RNASE2 RORA RPL21 RPL30 RPL5 RPL9 RPS12 RPS15A RPS25 RPS26 RPS4Y1 RPS6 S100A10 S100A11 S100A12 S100A4 S100A6 S100A8 S100A9 SARAF SAT1 SCGB1D2 SCGB2A2 SEC11C SEC61B SERPINA1 SERPINF1 SLPI SOX4 SPIB SPINK2 SPON2 SRGN SSR4 STMN1 SYNE2 TCF4 TCL1A TMEM14C TNFAIP3 TPT1 TSC22D1 TSPO TUBA1B TUBB TYMS TYROBP VCAN VIM VPREB1 VPREB3 XBP1 XCL1 XCL2 YBX1 YBX3 ZFP36 ZFP36L2

Column: 12885_2023_10830_MOESM1_ESM.xlsx-2Marker_genes_for_groups-Marker_genes_for_18_clusters_from_B-ALL_patients
Caption: Supplementary Material 1
Genes (236): ACTG1 AHSP AIF1 ALOX5AP ANKRD28 ANXA2 APLP2 APOC1 APP ARPP21 AVP AZU1 BANK1 BCL11A BIRC3 BLNK BLVRB C1QTNF4 CA1 CA2 CCDC50 CCL3 CCL4 CCL4L2 CCL5 CCN2 CCR7 CD14 CD2 CD24 CD247 CD27 CD34 CD37 CD3D CD3E CD3G CD52 CD69 CD7 CD74 CD79A CD79B CD8A CD8B CD99 CDK6 CENPF CFD CLEC11A CLIC3 CMC1 CORO1B COTL1 CST3 CST7 CSTA CTSG CTSS CTSW DNTT DUSP2 DUT EGFL7 EIF3F ELANE ENO1 FAM178B FCER1G FCGR3A FCN1 FGFBP2 FKBP11 FOS FTH1 FTL FYB1 GAPDH GNLY GRN GZMA GZMB GZMH GZMK H2AZ1 H4C3 HBA1 HBA2 HBB HBD HBM HCST HERPUD1 HINT1 HLA-DMA HLA-DPA1 HLA-DPB1 HLA-DQA1 HLA-DQA2 HLA-DQB1 HLA-DRA HLA-DRB1 HMGB1 HMGB2 HMGN2 HOPX HSP90AB1 HSP90B1 HVCN1 ID2 IFI27 IFITM1 IFITM3 IGLL5 IL32 IL4R IL7R IRF7 IRF8 ITGB1 ITM2A ITM2C JAML JCHAIN JUNB KLF1 KLRB1 KLRD1 KLRF1 KLRG1 LAT LAT2 LGALS1 LGALS2 LILRA4 LIMS1 LST1 LTB LYZ MAN1A1 MDK MGST1 MKI67 MME MNDA MPO MS4A1 MS4A7 MZB1 NCOR2 NKG7 NOSIP NPM1 NUSAP1 PCLAF PIK3IP1 PLAC8 PLD4 PPIB PRDX2 PRF1 PRSS57 PRTN3 PSAP PTGDS PTPRC PTTG1 RAB32 RCSD1 RGS1 RNASE2 RNASE6 RPL13 RPL21 RPL30 RPL31 RPL32 RPL34 RPLP1 RPS12 RPS24 RPS25 RPS27 RPS29 RPS6 S100A10 S100A11 S100A12 S100A16 S100A4 S100A6 S100A8 S100A9 SAMHD1 SARAF SAT1 SEC11C SEC61B SERPINA1 SERPINB1 SERPINF1 SLC25A37 SLC35E3 SOCS2 SOX4 SPIB SPINK2 SPON2 SRGN SSR4 STMN1 TCF4 TCL1A TERF2 TMEM14C TOP2A TPSAB1 TPSB2 TSPO TUBA1B TUBB TUBB4B TXN TYMP TYMS TYROBP UBE2C UGCG UHRF1 VAMP8 VCAN VIM VPREB1 VPREB3 XBP1 YBX3

Column: 12885_2023_10830_MOESM1_ESM.xlsx-3Marker_genes_for_B_cells-Marker_genes_for_B_cells_from_merged_data
Caption: Supplementary Material 1
Genes (118): ACTB ACTG1 ADAM28 ARPP21 BANK1 BIRC3 BTF3 BTG1 C1QTNF4 CCL5 CCN2 CD2 CD24 CD37 CD38 CD3E CD3G CD52 CD72 CD74 CD79B CD9 CD99 CLEC14A CLEC4C CLEC4E COTL1 CRIP1 CTSW CXCR4 CYB561A3 DNTT EIF3F ERG FCER2 FCRL5 FCRLA FKBP11 FYB1 GAPDH GIMAP7 GNLY GPR183 GYPC GZMA H1-2 HERPUD1 HLA-DPA1 HLA-DQA2 HLA-DRB1 HLA-DRB5 HMGB1 HSP90B1 HVCN1 IGLL1 IGLL5 IL3RA IL4R IL7R IRF8 ITM2C JCHAIN JUNB KLF2 KLRB1 LCK LSP1 LTB MACROH2A1 MDK MME MS4A1 MYO1C MZB1 NCF1 NCOR2 NEIL1 NIBAN3 NPM1 PCDH9 PLD4 PLPP5 PPIB PPP1R14A PRDX1 PTPN6 RALGPS2 RCSD1 RGS2 RPL18A RPL21 RPL23A RPL26 RPL41 RPLP1 RPLP2 RPS20 RPS21 RPS27 RPS29 S100A16 S100A4 SEC11C SLC35E3 SMIM14 SOCS2 SOX4 SPIB SSR4 STMN1 TCL1A TNFRSF13B TOMM7 TXNIP UCP2 VPREB1 VPREB3 YBX3

Column: 12885_2023_10830_MOESM1_ESM.xlsx-3Marker_genes_for_B_cells-Marker_genes_for_B_cells_from_B-ALL_patients
Caption: Supplementary Material 1
Genes (119): AKAP12 ARHGAP24 ARPP21 ATP1B3 BANK1 BIRC3 BTF3 BTG1 C1QTNF4 CCL5 CCN2 CD2 CD24 CD37 CD3E CD7 CD74 CD9 CD99 CLEC11A CLEC14A CLEC2D CLEC4C CLEC4E CORO1A CST7 CTSW CXCR4 CYTL1 DNTT EIF3F FCER2 FKBP11 FYB1 GAPDH GNG11 GNLY GYPC GZMA GZMB H1-2 H2AC6 H3-3B HCST HLA-DRB1 HMGB1 HMGB2 HMGN2 HNRNPA1 HNRNPA2B1 HNRNPM HSP90AB1 HSP90B1 HVCN1 IGLL1 IGLL5 IL2RA IL3RA IL4R IL7R JCHAIN KLRD1 LCN6 LCN8 LGALS1 LIMD2 LST1 LTB MACROH2A1 MCM7 MDK MME MS4A1 MZB1 NASP NCF1 NCOR2 NPM1 NUDT1 PCDH9 PCLO PLAC8 PLPP5 POU2F2 PPIB PRDX1 PRF1 PRSS57 PTMA PTMS PTPRC PTPRE RALGPS2 RPL18A RPL21 RPL36A RPS27 RPS4X S100A16 S100A4 SEC11C SLC35E3 SOX4 SPIB SSR4 STK17A STMN1 TERF2 TRPM4 TUBA1B TUBB TXNIP UBB UBE2E3 UHRF1 VIM VPREB1 WASF2 XBP1

Column: 12885_2023_10830_MOESM1_ESM.xlsx-4Marker_genes_for_B-ALL_B_cells-Marker_genes_for_B_cells_from_initial_diagnosis
Caption: Supplementary Material 1
Genes (88): ARHGAP24 ARPP21 BANK1 BIRC3 BTF3 BTG1 CCL5 CCN2 CD37 CD38 CD3E CD3G CD52 CD7 CD74 CD9 CD99 CLEC14A CLEC2D CLEC4C CLEC4E CORO1A CRIP1 CTSW CYTL1 DNTT DPEP1 EIF3F FCER2 FKBP11 GAPDH GNG11 GNLY GYPC GZMA H3-3B HCST HLA-DQA2 HLA-DRB1 HLA-DRB5 HSP90B1 HVCN1 IGLL1 IGLL5 IL32 IL4R IL7R IRF8 JCHAIN LCK LCN6 LTB MDK MME MS4A1 MZB1 NCOR2 NKG7 NPM1 NUDT1 PCDH9 PCLO PLAC8 PLPP5 PPIB PRSS57 PTPRC PTPRE RALGPS2 RPL10 RPL21 RPL36A RPS27 RPS4X S100A16 S100A4 SEC11C SELL SLC35E3 SOX4 STMN1 STX7 TCF7 TERF2 TXNIP UBE2E3 VPREB1 WASF2

Column: 12885_2023_10830_MOESM1_ESM.xlsx-4Marker_genes_for_B-ALL_B_cells-Marker_genes_for_B_cells_from_relapse_stage
Caption: Supplementary Material 1
Genes (75): AKAP12 ARPP21 BANK1 BIRC3 BTG1 CCL4 CCL5 CCN2 CD37 CD38 CD99 CLEC2D CLEC4C CORO1A CST7 CTSW DNTT EIF3F ERG FCRLA FKBP11 FYB1 GAPDH GNG11 GNLY GZMB GZMH HCST HERPUD1 HSP90B1 HSPB1 HVCN1 IGLL5 IL32 IL3RA IL4R ITM2C JCHAIN KLRB1 KLRD1 LIMD2 LTB MACROH2A1 MME MS4A1 MT-CO3 MYDGF MZB1 NCF1 NCOR2 NIBAN3 NKG7 POU2F2 PPIB PRF1 PTPN6 PTPRC PTPRE RPL12 RPL18A RPL21 RPL8 S100A4 SEC11C SLC35E3 SMAD1 SOCS2 SPIB SSR3 SSR4 STMN1 TERF2 TNFRSF17 TYROBP XBP1

Column: 12885_2023_10830_MOESM1_ESM.xlsx-5Marker_genes_for_NK_cells-Gene_markers_for_NK_cells_of_healthy_donors
Caption: Supplementary Material 1
Genes (10): CD160 CD3D CD52 GNLY GZMB GZMK NCOR2 NKG7 TIGIT TYROBP

Column: 12885_2023_10830_MOESM1_ESM.xlsx-5Marker_genes_for_NK_cells-Gene_markers_of_NK_cells_for_B-ALL_patients
Caption: Supplementary Material 1
Genes (16): CCR7 COTL1 EEF1B2 EIF5A GNLY GZMH GZMK MYOM2 NCAM1 NEDD8 PPDPF RPS2 S100A6 SKP1 XCL2 ZFP36

Column: 12885_2023_10830_MOESM1_ESM.xlsx-6Marker_genes_for_DCs-Marker_genes_for_DCs_from_healthy_donors
Caption: Supplementary Material 1
Genes (46): BANK1 C1orf56 CD14 CD1C CD3D CD3G CD74 CD79A CDKN1C CKB CLEC10A CLEC11A CLEC4C CSTA CTSL CTSS ELANE FCER1A FCGR3A GZMM HLA-DMA HLA-DMB IL32 IRF7 IRF8 LILRA4 LYZ MPO MS4A1 NCOR2 NDRG2 NFKBIA PCLAF PLD4 RHOC RNASE2 S100A12 S100A6 S100A8 S100A9 SIRPA SLC7A7 TMSB4X TNFAIP2 TYMP UBB

Column: 12885_2023_10830_MOESM1_ESM.xlsx-6Marker_genes_for_DCs-Marker_genes_for_DCs_from_B-ALL_patients
Caption: Supplementary Material 1
Genes (37): AZU1 CD14 CD1C CD1D CD1E CDKN1C CLEC10A CSF3R CTSG DERL3 FCGR3A FCN1 HLA-DRB5 ITGB7 JCHAIN LST1 LY86 LYPD2 LYZ MAP1A MS4A7 MTSS1 NDRG2 NIBAN3 PLBD1 PPM1N RETN RHOC RPL23A RPL29 RPS23 RPS24 RPS7 S100A12 S100A8 S100A9 SPIB
